Gene lists read by software from the paper's tables and supplementary files (Rummagene). Names were converted to human gene symbols, whatever the organism studied; row order is not kept.

Genes (8): ERMAP, GPT, HP, HSD11B1, SGPL1, TFF2, TG, UPP1
Column: 1472-6882-11-43.nxml--Dosage_mg_kg
Caption: both sexes. Besides, ALT and AST levels significantly decreased in males and female (Table **4**)  Biochemical parameters of rats in sub-acute toxicity of the ethyl acetate extract from Crassocephalum bauchiense as a function of treatment doseFemaleTCHLHDLLDLTGUCSCSPUPSPLHPALTASTMale

Paper: PMC3116471
